Source: Rummagene, which extracts columns of genes from supplementary tables. Genes are given as human symbols even where the study used another organism, and not in the table's order.

Genes (26): ADCY1 ADCY8 ADORA2A ADRA1D ADRA2C BDNF CAMK2A CAMK4 CREBBP DRD1 DRD2 DRD5 EP300 FYN GRIA1 GRIA2 GRIN2A HRH3 HTR1A HTR7 NTRK2 PLCB1 PRKAR1A PRKCZ TAC1 TACR1
Column: srep18617-s1.xls-Canonical_pathways-Gene_list_for_Figure_5D-E
Caption: Supplementary Dataset

Paper: PMC4705459
